Paper: PMC13590445
Source: Rummagene, which extracts columns of genes from supplementary tables. Genes are given as human symbols even where the study used another organism, and not in the table's order.

Column: v1.xml-Table_2-Gene_locus
Genes (44): ABCB1, ABCB4, ABCC1, ABCC2, ABCC5, ACE, AGT, ATG13, ATM, CBR1, CBR3, CELF4, CYBA, CYP11B2, ETFB, FLNC, GSTM1, GSTP1, HAS3, HFE, HLA-C, LTA, MICA, MSH5, NCF4, NFKBIL1, NOS3, RARG, RBM20, SLC10A2, SLC22A17, SLC22A7, SLC28A3, TNNC1, TNNI3, TNNT2, TOP2B, TP53, TRPC6, TSBP1, TTN, UGT1A6, UGT2B7, VCL
